Gene lists read by software from the paper's tables and supplementary files (Rummagene). Names were converted to human gene symbols, whatever the organism studied; row order is not kept.

Genes (6): ADAMTS5 GAPDH MMP13 MMP3 ODC1 TCEAL1
Column: v1.xml-Table_1-Gene_Name

Paper: PMC13763568
